Source: Rummagene, which extracts columns of genes from supplementary tables. Genes are given as human symbols even where the study used another organism, and not in the table's order.

Genes (7): AOC3, CD86, CCL13, CCL18, ANGPT1, NCAM1, SELL
Column: 10020_2018_Article_43.nxml--PROTEINS
Caption: grouped by PP-MS and SP-MS clinical phenotypes (Additional file 6: Table S6), and over **4**  Comparison of protein plasma levels in MS patients (1st and 2nd populations) and healthy subjectsANGPT1CCL13CCL18NCAM1SELLVAP1

Genes (6): CCL13, ANGPT1, NCAM1, SELL, AOC3, CCL18
Column: 10020_2018_Article_43.nxml--Unnamed_0

Genes (727): COL4A3, ATXN3L, ACSBG2, COX6B2, PPP1R12B, SLC22A3, GNAL, MYADML2, RUFY4, HOMER2, SYNM, KRT24, WNT7A, SMTN, IL20RB, FOSB, IGSF9, CD86, LEP, PYCR1, ANKRD34A, SLC6A2, KIR2DL5A, AFG2B, HOXB6, ADH1A, TMEM47, SULT1A2, KLC2, CELSR2, FCHSD1, CHPF, IL26, PDE4D, HOXB5, FREY1, MYOZ3, FAM216B, RPS21, TRNP1, PDZD4, CELF4, MPP7, PPAN-P2RY11, KLF15, METTL27, HOXC4, GPR63, S100A5, HSD17B14, SPATA2, AOC3, WNK2, EYA1, MAPK4, PRUNE2, EDNRA, GUCA2B, AHSP, FILIP1L, RBM10, RALYL, ZCCHC18, WNT10B, CYP3A7, SLC5A6, PTGFR, FERMT2, JPH2, NCALD, GIPC3, GALNT17, CNTN2, AANAT, SHC2, RAB37, COL27A1, USHBP1, OR5D16, ALDH1L1, SLC29A4, RCVRN, CATSPERQ, KRTAP13-2, AVP, OR5H1, CCL3L3, DNAH10, DLX2, SOX10, KCNMB1, CFAP91, DNAH7, CNKSR3, ARHGAP24, PHOSPHO1, CELF3, C2orf72, PMAIP1, PITX2, AQP3, MRO, C16orf89, SCN7A, NPTXR, PYGB, SCIMP, NELL2, ADH1B, HMBOX1, C15orf62, DCAF8L2, H4C13, BTN3A1, FOXD3, CBLN4, CKMT2, KRTAP3-3, GNG4, MAGEA12, HSPA2, ANGPT1, BMPER, CCL13, TEX14, MT-ATP8, TAF5L, SDK2, WDR37, TRPV1, TES, NKX1-2, RPS27, PPP1R14A, GBP6, DES, ACP6, EXOC7, EPHA7, PHKA1, BEST2, PCK1, PDK4, SSTR5, DGKA, KRTAP25-1, H4C1, TGM6, FGF13, USP49, HDGF, WNT2B, SLC8A2, ITIH3, CPXM1, HHIPL2, MYOM1, MFHAS1, SLMAP, CLDN4, NKAIN3, RPS6KA6, LGI4, FRZB, SHTN1, HBQ1, KRTAP19-8, H3C10, COL16A1, CYP3A5, H2BC26, UNKL, GPD1, PIK3R5, MRAP, CLCN6, CIDEC, KIFC1, DENND2B, BMP3, PAWR, H3C2, PGPEP1L, TLN1, SLC12A1, CPED1, CIMAP1D, ANO1, NLGN4X, PPP1R27, NTNG1, GATA5, STUM, NALCN, PLD5, C7, CR2, CHRDL2, MYH11, H2AC8, MESP2, TNF, TNRC18, CTNNA3, TNS1, ATP2A2, SHISAL2A, APOL6, PPP1R1A, CEP44, REPS2, CCM2L, EPHX4, CCL4L2, STMN4, GPT2, SPRR2D, GPR155, MS4A14, H4C5, FANCD2, DPRX, ADH1C, PROM2, CGN, PCDHGC4, SEC14L3, H4C4, COBL, COL28A1, TSPO2, WDR33, DLX1, H4C8, FLNC, EML2, PTH2R, OTUD6A, TMEM132B, GLB1L2, DMTN, CEBPA, CGB2, RGL4, ADAMTS13, FOS, TMEM178B, AQP7, HDGFL2, COL4A2, CP, TRARG1, RGS18, BICC1, H2AC17, ZNF713, KIF18B, GARIN4, IGFBPL1, SEMA4B, IFIT1B, COLGALT2, LYNX1, TMEM130, HOXA7, CFAP276, TPM1, PHLDB2, PPP6R1, SLC25A10, SH3BGR, TBXA2R, SLC19A3, PFAS, PDE1B, PEG3, DNASE1L2, NPNT, TNMD, HBA2, AGTR1, CCL3, LIN7A, PTPN5, CCT3, TMEM158, ECE1, ITM2C, RTL3, HEMGN, H2BC11, PACSIN3, CCDC177, CENPT, SORT1, MAMDC2, AEN, ANGPTL8, NXPH4, COL6A6, LIPC, RYR2, JPH3, KRTAP29-1, DMRT3, ADAM21, GLYATL3, SYNPO2, KRT18, FGFBP2, NOL4, KIF23, TTC9B, OR52N4, WNT6, TDRD5, NOTCH3, EGR2, KALRN, CCDC18, SLC51B, SRF, SLC24A4, WLS, NDOR1, SAT1, RABEP1, CNTFR, GPC4, TNN, OLAH, RIMS2, BRSK2, HOXA6, MYO15B, DOCK10, CRYGA, DUSP9, H3C7, RTP2, NR1D2, PFKP, MYH2, KRTAP5-10, CFAP61, GREB1, S100A1, DLX6, NLGN3, PGM5, KCNIP1, FAM3B, APLN, GPC3, RFX8, ZCCHC13, IQCJ-SCHIP1, BARX1, IGFL2, CISH, CDH10, CTNND2, LGALS4, GAPT, CHN1, NCAM1, KLHL31, BAMBI, KLHL30, TRAF3IP3, FAIM2, SLC35F1, PLA2G1B, AFF1, CCL21, CRIP1, CYP26A1, ZNF2, MYL9, NUGGC, PKP2, DAAM2, PYCR3, TLE4, SELL, GLIPR1L2, TMEM131L, GCGR, HOXA5, GJB7, PNCK, TNFRSF6B, FAM110C, TMEM35A, MYOCD, H2BC21, FBLN1, MROH1, CSPG4, PER3, BCR, JPH4, FOXF2, ADAMTS17, H4C9, RBPMS, SLC20A2, DNAH12, SGIP1, GPR12, ACTBL2, WFDC2, FAM131A, FMO2, HSD17B6, TRIM58, GSG1, EPB42, SLX9, RPA4, IL13RA2, PIWIL2, SUSD2, SVOPL, GATA1, ADAMTSL1, MYOF, SPEF2, ETNPPL, LDB3, COL5A1, PTGER1, SLC5A7, MAGEB6, UNC5C, C5orf58, TAGLN, PCDH20, BEX2, PPARGC1A, C1orf216, IGSF9B, FAT3, PTPRQ, VASH2, SMOC2, UBR4, FGFR2, VCX2, ITGA8, ZCCHC12, SORCS1, INSM1, ITIH5, GRIN2A, ADARB2, MYBPC1, SLC2A1, POTEF, TOMM5, ZNF337, ZNF473, HHATL, BATF, KRT79, CHSY3, AZGP1, CSRP1, FBXL5, POLR2J2, CAPZB, GRIK3, ADRA2A, PRSS56, TNC, H1-1, KCNT1, FGFR1, DAAM1, CCBE1, PRKDC, CIDEA, PTPRF, ABCC6, LRRTM1, ZNF157, SERPIND1, SUN2, CTAGE1, VPS18, DENND2C, HBM, NR4A3, TFAP2B, NCS1, ITIH2, CNN1, ERFE, ZFP42, ANPEP, L1CAM, MGA, TBX5, ARL11, CKM, CAMK2G, PBXIP1, WHR1, OR2M3, MAS1L, ABRA, GLYAT, ACTA2, POU2F2, CACNG3, EPB41, RTP5, CAP2, SMURF1, VCL, NRXN1, CLEC4D, UNC5A, BIRC7, OR52E8, AOPEP, NDP, PLAG1, FGF10, KIR2DS4, KRTAP13-4, TRIM66, CADM1, FBLIM1, NFE2, SLC10A1, PROC, CACNA1H, OSBP2, SEMA3C, HEPACAM, H3C4, CACNA1C, TTBK1, ABCB9, TAT, AK4, TMEM154, CRTAC1, RTN1, HEATR4, PIK3R6, SCN2B, ZC3HAV1L, MAOB, SLPI, COL9A2, AKR1B10, HNRNPA2B1, TENT5B, GRIN2B, DMRTC1, LTBP2, STIL, FLNA, MAPT, GPR179, MT-ND3, CCDC126, CCDC102B, SMIM24, GRID1, HAUS3, TNNI3K, ADGRG5, HOXC5, NDUFS7, RGS6, TPPP, MINDY4, SPINT2, KCNMA1, BFSP2, ASXL3, FAM43B, GABRP, GANAB, FHL5, C14orf180, THRSP, LCN8, NRIP3, CACNA1A, KRTAP1-5, FAM171B, PARP3, ATP1A2, LMOD1, KCNK2, CCL18, REP15, BEST3, MS4A4E, SPINK5, UNCX, ATXN7L2, MYH10, FTO, DOCK9, FHDC1, MUSTN1, JAKMIP2, SPMAP1, RASL12, ZNF620, PERM1, CETP, SPTAN1, IGHMBP2, OPCML, EIF4G3, RAP1GAP, FAXC, FTCD, NECAB2, NR1D1, ZNF497, SIRAL2, WDR1, PTGER3, PACRGL, CCDC66, RNF222, IQCN, MAP3K13, OXCT2, QTRT1, GALR3, PLIN1, APOBEC2, MLEC, HOGA1, TYRO3, WDR97, NUAK2, PRIMA1, GREB1L, PPP1R3B, B3GALNT2, GRIN2D, LRRC2, GFRA3, TNNT3, IRX2, REEP1, AFF3, ACKR5, RDH5, IGSF1, C2orf66, FAM177B, SOX2, ADCY5, GARIN5A, PDLIM3, SPEN, CFAP47, DRC10, TIMD4, C19orf73, IGF2BP2, PKDCC, RAMP1, SIRPB1, CDH18, KCNA5, PLIN4, CASQ2, H4C12, CCDC190, ACTG2, LST1, NMT1, INTS6, DBP, THSD7B, HTR3E, VSX1, TPM2, RFPL4AL1, LDHAL6A, PLN, DAZAP1, ARHGEF28, SORBS1, MLIP, SPEG, TEF, PAGE2B, ASPNAT, KICS2, ADCY6, MAN2A2, AK5, MCTP2, ZSWIM4, FGF22, LIPH, TSPAN11, HTRA3, SMARCA4, IL20RA, ADIPOQ, PPP2R2C, LEF1, TTC28, TNNC1, EXPH5, TM4SF4, MAGIX, SLC29A2, COL4A4, FXYD3, ZNF865, CCDC39, TBX15, TTR
Column: 10020_2018_43_MOESM3_ESM.xlsx-all-Unnamed_8
Caption: Methods, a total of 924 transcripts were found to be differentially expressed (Additional file **3**)  Table S3. List of 924 transcripts/genes differentially expressed (fold change > or = 2, Benjamini-Hockberg corrected P value < 0.05) in internal jugular vein wall of MS patients (MS-IJW) compared to non-MS controls (C-IJW). (XLSX 207 kb)

Genes (5): L1CAM, ANGPT1, AOC3, SELL, CD86
Column: 10020_2018_43_MOESM2_ESM.docx-0-GENE
Caption: in the microarray analysis. Forward and reverse primers are reported in the Additional file **2**  Table S2. qRT-PCR Forward and Reverse Primers. (DOCX 15 kb)

Genes (5): AOC3, CCL13, ANGPT1, NCAM1, SELL
Column: 10020_2018_43_MOESM6_ESM.docx-0-Unnamed_0
Caption: further analysed in an independent MS population (2nd study population). Levels were investigated in **6**  Table S6. Plasma protein levels in the 2nd MS population according to clinical phenotypes. (DOCX 18 kb)

Paper: PMC6085618
